Gene lists read by software from the paper's tables and supplementary files (Rummagene). Names were converted to human gene symbols, whatever the organism studied; row order is not kept.

Genes (356): ACO1, ACVR2A, ACYP2, ADAMTS1, ADD1, AIFM2, AKR1C2, AKR1C3, ALDH3A2, ALKBH5, ALYREF, AMMECR1L, ANKHD1, ANKRD17, ANLN, ANTXR2, ANXA1, ANXA3, ANXA5, AP5Z1, ARF6, ARID1A, ARPC1B, ARPC4-TTLL3, ARPC5, ATXN2, ATXN2L, AURKA, AURKB, B3GALT6, BAG2, BAZ1B, BCL2L2, BCLAF1, BNIP3L, C5orf24, CACNA2D1, CAMSAP2, CBX6, CC2D1A, CCDC80, CCN1, CCN2, CD109, CD55, CDC20, CDH13, CDK4, CDKAL1, CDKN2A, CDKN2AIP, CEBPB, CEP170, CHD1, CHEK1, CHPF2, CKAP4, CKAP5, CLASP1, CLASP2, CLINT1, CNOT12, COL4A2, COQ6, COTL1, CPNE7, CREBBP, CRISPLD2, CRLF1, CTNND1, CTSD, CYBA, CYC1, CYP1B1, DAGLB, DAP3, DAZAP1, DBR1, DDX17, DDX18, DDX28, DDX3X, DDX46, DDX49, DDX5, DECR2, DHX29, DHX36, DHX57, DHX8, DIAPH3, DIDO1, DNAJA1, DNAJB6, DPYSL3, DTL, DUSP11, ECHS1, EHMT1, EIF4H, ELOA, EMB, ERBIN, ESPL1, EWSR1, FBN1, FIP1L1, FN1, FOLR1, FPGS, FRG1, FTH1, FZD5, GALNT1, GAR1, GATAD2A, GNL3L, GNS, GOLIM4, GOLM1, GPC1, GTF2H2C, GTF3C2, GUSB, HLTF, HMMR, HNRNPA1, HNRNPA1L2, HNRNPA2B1, HNRNPA3, HNRNPC, HNRNPH3, HNRNPU, HNRNPUL1, HPCAL1, HTRA1, IBA57, IFI16, IFIT1, IFITM1, IK, ILF3, INTS11, ISOC1, JAG1, KANK2, KAT7, KCNAB2, KHSRP, KIAA1217, KIF14, KIF20A, KRT7, KTN1, LAMA4, LAMB1, LAMB2, LAMC1, LAP3, LARP4, LEMD2, LMAN2, LMNB2, LMO7, LOX, LPCAT2, LRP5, LRRC41, LSM12, LSM14B, LYPLA1, MACF1, MACROH2A1, MAD2L1, MAP3K20, MAP4, MAP7D1, MARK3, MATR3, MBD2, MGAT1, MICA, MORF4L1, MRPL20, MRPL22, MRPL41, MRPS18B, MRPS23, MUS81, NAA30, NABP1, NAGK, NCAPH2, NCOA5, NDUFAF3, NDUFB10, NEU1, NFX1, NNMT, NPRL3, NT5DC1, NT5E, NUDT1, NUFIP2, NUP98, NUSAP1, OBSL1, OTUD4, PABPC1, PABPC4, PARP12, PDE3A, PDK4, PDLIM7, PES1, PHLDA2, PIP5K1A, PKP3, PLEKHA5, PLIN3, PLOD3, PLPBP, POLD2, POLDIP3, POM121, PRKAA1, PRPSAP1, PRRC2A, PRRC2B, PRRC2C, PTP4A1, PTPRA, PTPRF, PTRH1, PXDN, QKI, QSOX2, RAB10, RAB11B, RAB14, RAB1B, RAB6A, RAVER1, RBM14, RBM17, RBM22, RBM26, RBM33, RBM5, RBMX, RBMXL1, RBMXL3, RCC2, REXO4, RFT1, RHOBTB3, RNASEH2B, RNPEP, RPA1, RPL29, RPL7L1, RPS19BP1, RPS6KA5, RRAS2, RRP1, RRP1B, RTRAF, S100A10, SAFB2, SAMHD1, SCAF11, SCCPDH, SEC16A, SEMA3A, SEMA3C, SEMA3F, SERPINE2, SETX, SF1, SFPQ, SGCE, SHCBP1, SLIRP, SLTM, SMARCA4, SMARCD1, SNRNP70, SNRPD2, SNRPD3, SNRPN, SNW1, SORL1, SPTAN1, SPTBN1, SQSTM1, SRP14, SRSF9, STAT5B, STEEP1, STING1, STRA6, STRBP, SUMF1, TAF15, TAF6L, TBC1D9B, TBK1, TCAF1, TFG, TFPI, TFPI2, TGFBI, THAP11, THOC5, THOC6, THRAP3, TLN2, TM9SF2, TMEM106B, TMEM59, TNC, TNFRSF11B, TNFSF9, TNRC6A, TOP2B, TPBG, TPR, TRIO, TRMT112, TRRAP, TSLIG3A, TSLIG3B, TSR3, TTK, TUT4, TXNIP, U2SURP, UBAP2L, UBE2D3, UBTF, UHRF1, UPF3B, UQCRB, USP22, UTP11, UTP14A, VAMP3, VIRMA, VKORC1, VRK2, WDR11, WDR36, WDR74, XRN1, XYLT2, YME1L1
Column: 41467_2018_7444_MOESM4_ESM.xlsx-Supplementary_Table_1-Gene
Caption: m, 85 were transmembrane, GPI-anchored or secretory proteins according to UniProt annotations (Supplementary Table **1**)  Supplementary Data 1

Paper: PMC6255761
